Source: Rummagene, which extracts columns of genes from supplementary tables. Genes are given as human symbols even where the study used another organism, and not in the table's order.

Genes (128): TUBD1 CYFIP1 LARP1 FLCN BIRC2 ZFP14 GPAT4 EEF1A1 WASF1 CHCHD10 KIF5B RPL8 TPM3 CDK8 COPS3 OGT LOC107984449 POLR2B PTEN FRS2 ECSIT GANAB CPSF6 IRAK4 PSPC1 BRIP1 CALR TMEM177 NTRK1 YES1 CDKN1A MPRIP MYC GFPT1 CUL4A MTO1 RYR3 ASH2L CSMD3 SLC16A5 NUP107 DDX6 H2BC13 LRRC58 PPP1R13B STRADA PITRM1 RPL31 SLC17A5 PRKAA2 HSP90AB1 NCOR1 ENTPD4 USP22 UQCRFS1 RAP1B RB1 TUBA1A HTT CENPL LATS2 MDM4 TLE3 GCGR SNX9 VAMP4 CDK4 IKBKB SHC1 RAD23A CSNK1E FANCA TAB2 PDCL3 SFT2D2 YAP1 RNF149 PAFAH1B2 UBB SLC16A10 TRAF3IP2 PIK3CA PPP2R5D SHMT1 ZBTB37 TP53 MDM2 CDC37 MYH7 RTRAF CCND1 CARMIL1 CLOCK NCOA7 ELAVL1 BIRC3 ZBED4 TRPV2 PRKAG1 SMARCB1 CUL5 PTPN1 CSNK1A1 SMARCA4 PRRC2C TSC2 GTF2H1 RASD1 SALL1 CDC5L KIF13A POLR1G TVP23C JUN URI1 KMT2A APC2 TUBGCP3 POLB CCNE1 DNM3 DST LONRF2 ATRX AFF3 FYN SSR3 PFKP
Column: 13073_2021_830_MOESM2_ESM.xlsx-Table_S6-Table_S6_sysSVM2_driver_predictions_in_PCAWG_osteosarcomas
Caption: function of the single gene. These properties include gene duplicability in the human genome [**2**]  Additional file 2: Table S1. Features of genes used in sysSVM2. Table S2. Cohorts and genes used in the study. Table S3. Application of sysSVM2 to TCGA samples. Table S4. Driver predictions in 7646 TCGA samples. Table S5. Gene set enrichment analysis of TCGA predictions. Table S6. sysSVM2 driver predictions in PCAWG osteosarcomas

Paper: PMC7849133
